Paper: PMC9868212
Source: Rummagene, which extracts columns of genes from supplementary tables. Genes are given as human symbols even where the study used another organism, and not in the table's order.

Column: CTM2-13-e1175-s006.xlsx-TableS1-Table_S1_Expression_of_marker_genes_in_each_cell_type
Caption: the top highly expressed marker genes of each population to define cell types (Tables **S1**)  Supporting Information  Click here for additional data file
Genes (28): AVP BLVRB CD79A CENPF CRHBP DUT FCER1A GATA2 GIMAP5 HBD HLF IFITM1 IFITM2 KLF6 LYZ MKI67 MLLT3 MPO MS4A1 MYADM MZB1 PCNA PLEK RHEX TUBA1B TUBB VIM ZBTB16

Column: CTM2-13-e1175-s006.xlsx-TableS6-Table_S6_List_of_CT-SRGs
Caption: the top highly expressed marker genes of each population to define cell types (Tables **S1**)  Supporting Information  Click here for additional data file
Genes (197): AASS ABCB1 ACCS ADAM28 ADGRG6 ANKRD28 ANKRD36B ANKRD36C AREG ATG16L2 ATP8B4 BAALC BEX1 BTG2 C11orf21 C1QTNF4 CALCOCO2 CASP4 CCDC171 CCDC88A CFLAR CHMP1B CIRBP CLK1 CSF3R DDAH2 DDIT4 DPYD DUSP1 DYNLT5 EEF1A1 EEF2 EIF1 EIF2S3 EIF3E EIF4A2 ELMO1 ERICH1 FAM117A FAM8A1 FLT3 FOS FOSB FOXN3 FOXO3 GBP4 GNAS GSE1 H1-2 H1-3 H2AC20 H2AC6 H2AC8 H2BC21 H2BC5 H3-3B HDAC7 HNRNPA1 HPS4 HSD17B11 ID1 IER2 IGBP1 INPP5D IQGAP2 JUN JUP KDM5B KLF10 KPNA5 LAIR1 LAPTM4A LMO2 LPIN1 LRRC70 LRRC75A LTBP3 MAN1A1 MAN2A2 MAP3K8 MECOM MSI2 MYADM MYB MYCT1 MYO15B MYO5C NBEAL1 NEK3 NFKBIA NFKBIZ NHSL2 NOP53 NPHP3 NPR3 NR4A1 NUB1 OGT P2RX1 PABPC1 PAWR PBXIP1 PECAM1 PIK3R1 PNISR PNRC1 PRAM1 PRPF6 PRSS57 PURB RAB37 RABGAP1 RACK1 RASGRP2 RBBP6 RBM23 RBM5 RIMKLB RNPC3 RPL10 RPL11 RPL12 RPL13A RPL17 RPL17-C18orf32 RPL22 RPL23 RPL24 RPL26 RPL27A RPL28 RPL31 RPL34 RPL35A RPL36 RPL36A RPL36A-HNRNPH2 RPL37 RPL37A RPL38 RPL39 RPL5 RPL7A RPL9 RPS10-NUDT3 RPS11 RPS12 RPS15A RPS18 RPS2 RPS20 RPS21 RPS23 RPS24 RPS25 RPS27 RPS29 RPS3A RPS4X RPS8 SAFB2 SCN9A SDCCAG8 SELL SERPINB1 SLU7 SMARCA2 SNRNP70 SOX4 SPINK2 SRSF6 SYF2 TAF1D TARBP1 TCF4 TEC TFPI TLE4 TNFAIP2 TPT1 TRA2A TSC22D1 TSC22D3 UBE2J1 UPF2 UQCRB VEZF1 XAF1 YBX3 YY1AP1 ZFP36 ZKSCAN1 ZMAT1 ZMYND8 ZNF326 ZNF711 ZSCAN18

Column: CTM2-13-e1175-s006.xlsx-TableS7-Table_S7_Up-regulated_genes_of_HSCs_in_CB_naïve_compared_with_CB_stimulated
Caption: the top highly expressed marker genes of each population to define cell types (Tables **S1**)  Supporting Information  Click here for additional data file
Genes (601): AAMP AASDH AASS ABCB1 ABHD14B ABHD17B ABRAXAS1 ACAD11 ACAP1 ACCS ACSS1 ADA ADA2 ADAM28 ADAT2 ADCY3 ADGRE2 ADGRG1 ADGRG6 ADPRM AIF1 AKR1C3 ALCAM ALDH16A1 AMT ANGPT1 ANKRD26 ANKRD28 ANKRD36B ANKRD36C APEX1 AREG ARHGDIB ARHGEF17 ARL6IP4 ARMC8 ARMH1 ARPC3 ASPH ATF6B ATG16L2 ATP5MC2 ATP8B4 ATXN10 AVP BAALC BABAM1 BCL11A BDH2 BEX1 BEX2 BEX3 BIVM BLMH BTF3 BTG2 BTK C11orf21 C12orf57 C19orf38 C1QTNF4 C1RL CALCOCO2 CALHM6 CAMK1D CARD16 CARD19 CASP4 CAT CAVIN2 CCDC14 CCDC171 CCDC175 CCDC88A CCNB1IP1 CD200 CD34 CD69 CD74 CDC26 CDK5RAP3 CDK6 CEP290 CEP43 CFAP68 CFH CFLAR CHID1 CHMP1B CHMP2A CHMP5 CHST12 CHST13 CIRBP CKAP2 CLEC11A CLEC9A CLK1 CMBL CNOT2 CNPY3 COL5A1 COMMD6 COMT CORO1A COX7A2L CPXM1 CREB3L4 CRTAP CRYGD CSF3R CSRP1 CTBP2 CUEDC2 CYTH4 CYTL1 DACH1 DAD1 DALRD3 DAPK1 DDAH2 DDIT4 DDX1 DENND3 DGLUCY DIPK1B DNAJC4 DPH5 DPM3 DPPA4 DPYD DUSP1 DUSP2 DYNC1I2 DYNC2I1 DYNLRB1 DYNLT5 EAPP EBPL EDF1 EEF1A1 EEF1B2 EEF1D EEF1G EEF2 EFCAB14 EIF1 EIF1AX EIF2D EIF2S3 EIF3E EIF3F EIF3G EIF3L EIF3M EIF4A2 ELMO1 ERCC1 ERICH1 ERMP1 EXOC1 FAM117A FAM216A FAM32A FAM8A1 FAU FIS1 FLT3 FNDC3A FOS FOSB FOXN3 FOXO3 FRG1 FRMD4B FSAF1 FXYD5 GADD45A GBP4 GFI1B GLUL GMFG GMPR2 GNAI1 GNAS GP1BB GPSM2 GSE1 H1-2 H1-3 H2AC20 H2AC6 H2AC8 H2BC15 H2BC21 H2BC5 H3-3A H3-3B HAUS4 HCST HDAC7 HDAC8 HEMGN HHEX HLA-DRB5 HMGB1 HMGN2 HNRNPA1 HNRNPA1L3 HNRNPH3 HOXA5 HPS4 HSBP1 HSD17B11 HSH2D HTR1F HTRA2 ICAM3 ID1 IER2 IGBP1 IGFBP7 IGLL1 IL1B IMPDH2 ING4 INPP5D IQCJ-SCHIP1 IQGAP2 ITM2C JAKMIP2 JUN JUP KCNK17 KDELR1 KDM5B KHDRBS1 KIAA0319L KIAA1143 KIT KLF10 KPNA5 KRTCAP2 LAIR1 LAPTM4A LAPTM4B LGALS3BP LILRB2 LIMS1 LMO2 LMO4 LOX LPCAT4 LPIN1 LRRC41 LRRC70 LRRC75A LST1 LTA4H LTBP3 LXN LY75 LY75-CD302 LYL1 MAN1A1 MAN2A2 MAN2C1 MAP3K8 MAP4K2 MAP7 MBD4 MDK ME3 MECOM MEF2C METAP2 MGMT MMP28 MMRN1 MOGS MRPL10 MRPL16 MRPS18B MRPS33 MSI2 MT-ATP6 MT-ATP8 MT-CO3 MT-CYB MT-ND1 MT-ND2 MT-ND3 MT-ND4 MTF2 MTIF2 MYADM MYB MYCT1 MYL6B MYLIP MYO15B MYO5C MZB1 MZT2A NAALADL1 NAP1L1 NBEAL1 NDUFA13 NDUFA5 NDUFC1 NDUFS4 NEK3 NFE2 NFKBIA NFKBIZ NHSL2 NISCH NLE1 NOB1 NOP53 NPDC1 NPHP3 NPM2 NPR3 NR4A1 NREP NSA2 NSMCE1 NSRP1 NUB1 NUCB2 NUDT1 OBSL1 ODF2L OGT ORAI3 P2RX1 PABPC1 PABPC1L PARN PAWR PBX1 PBXIP1 PCBD1 PCYOX1L PDE6G PECAM1 PET100 PFDN4 PFDN5 PHB2 PHF11 PHF14 PIEZO1 PIH1D1 PIK3R1 PLAC8 PLIN3 PNISR PNRC1 POLR3D POLR3GL PPP1R10 PPP2R1A PPWD1 PRAM1 PRDX2 PRKCSH PROM1 PRPF6 PRPF8 PRR13 PRSS57 PSMB4 PSME1 PSMG4 PTGER4 PTK2B PTPRCAP PTPRD PURB PYCARD QTRT1 RAB37 RAB4A RABGAP1 RACK1 RALBP1 RAP1B RASGRP2 RBBP6 RBIS RBM14 RBM23 RBM5 RBPMS REC8 REXO4 REXO5 RGL4 RGS2 RIMKLB RNF130 RNF167 RNF220 RNF8 RNPC3 RPL10 RPL10A RPL11 RPL12 RPL13 RPL13A RPL14 RPL15 RPL17 RPL17-C18orf32 RPL18 RPL18A RPL19 RPL21 RPL22 RPL23 RPL23A RPL24 RPL26 RPL27A RPL28 RPL29 RPL3 RPL31 RPL32 RPL34 RPL35 RPL35A RPL36 RPL36A RPL36A-HNRNPH2 RPL37 RPL37A RPL38 RPL39 RPL41 RPL5 RPL6 RPL7 RPL7A RPL8 RPL9 RPLP0 RPLP1 RPN2 RPS10 RPS10-NUDT3 RPS11 RPS12 RPS13 RPS14 RPS15 RPS15A RPS17 RPS18 RPS19 RPS2 RPS20 RPS21 RPS23 RPS24 RPS25 RPS27 RPS27A RPS28 RPS29 RPS3 RPS3A RPS4X RPS5 RPS6 RPS7 RPS8 RPS9 RPSA RSBN1 RTCB RXRB SAFB2 SARNP SCHIP1 SCN9A SDCCAG8 SEC63 SELL SERPINB1 SERPINB6 SERPING1 SH2B1 SIRAL2 SLA SLC12A7 SLC17A9 SLC23A1 SLC25A29 SLC40A1 SLU7 SMARCA2 SMIM24 SMIM26 SND1 SNRNP70 SNX17 SNX3 SOX4 SPATA20 SPINK2 SPNS3 SRP14 SRSF6 SSBP2 SSR2 ST13 ST8SIA6 STMP1 SUGT1 SYF2 SYNGR1 SYT1 SYTL1 SYVN1 TAF11 TAF1D TARBP1 TBC1D10C TBCA TCAF1 TCEAL4 TCEANC2 TCF4 TCF7L2 TEC TFDP2 TFPI TIE1 TK2 TLE4 TM7SF3 TMC6 TNFAIP2 TNK2 TOMM7 TOX TPT1 TRA2A TRAP1 TRAPPC6A TSC22D1 TSC22D3 TSPAN2 TSPAN32 TTLL3 UBA7 UBB UBE2J1 UBE2L6 UCKL1 UFC1 UPF2 UQCRB USP11 UXT VAMP5 VAMP8 VDAC2 VEZF1 VGLL4 VPS51 WBP1 WDFY4 WDR49 WDR54 WDR70 XAF1 XBP1 XPNPEP1 YBX3 YIPF3 YY1AP1 ZC3H6 ZEB2 ZFP36 ZFP36L2 ZKSCAN1 ZMAT1 ZMYND8 ZNF276 ZNF326 ZNF428 ZNF496 ZNF521 ZNF711 ZSCAN18 ZSCAN30

Column: CTM2-13-e1175-s006.xlsx-TableS8-Table_S8_Up-regulated_genes_of_HSCs_in_mPB_naïve_compared_with_mPB_stimulated
Caption: the top highly expressed marker genes of each population to define cell types (Tables **S1**)  Supporting Information  Click here for additional data file
Genes (1023): AASS ABCB1 ABO ACBD3 ACCS ACTG1 ADAM17 ADAM28 ADAM8 ADAM9 ADAR ADGRE5 ADGRG6 ADNP2 AFF1 AFF3 AFF4 AGO4 AHCTF1 AHNAK AKAP13 AKAP9 AKT3 AMY2B ANKHD1 ANKRD11 ANKRD12 ANKRD28 ANKRD36 ANKRD36B ANKRD36C AP1G1 APOL3 APPL2 ARAP2 AREG ARFGEF1 ARGLU1 ARHGAP5 ARHGEF6 ARID1A ARID1B ARID2 ARID4A ARID4B ARID5A ARIH1 ARL4C ARL5B ARMCX3 ARRDC2 ARRDC3 ARSD ASH1L ASXL1 ATF3 ATF4 ATF7IP2 ATG14 ATG16L2 ATP2C1 ATP6V0A1 ATP8B4 ATRX ATXN7 ATXN7L3B BAALC BACH1 BAZ2A BAZ2B BBC3 BCL2L2-PABPN1 BCL3 BCLAF1 BDP1 BEST1 BEX1 BHLHE40 BIN2 BIRC2 BIRC3 BIVM-ERCC5 BLTP1 BLTP3B BOD1L1 BPTF BRAF BRD10 BRD2 BRD4 BRF1 BRI3 BRWD1 BRWD3 BSDC1 BTAF1 BTD BTG1 BTG2 BTG3 C11orf21 C1QTNF4 CALCOCO1 CALCOCO2 CALR CAMLG CAND2 CASP4 CCDC171 CCDC180 CCDC59 CCDC88A CCDC88C CCNG2 CCNL1 CCNL2 CCNT1 CD44 CD83 CDADC1 CDC37L1 CDK17 CDK9 CDV3 CEBPG CELF2 CEMIP2 CENPC CEP170 CEP350 CEP68 CEP95 CERT1 CFLAR CHD1 CHD2 CHD3 CHD4 CHD6 CHD9 CHKB CHMP1B CHMP4B CHST11 CIITA CIRBP CIRSR CLEC2B CLIC2 CLINT1 CLK1 CLK4 CNOT1 CNOT4 CNOT6L CNST CNTRL COL24A1 COPS2 COQ10B COX19 CPLANE1 CRBN CREB5 CREBBP CREBRF CRLF1 CSF3R CSGALNACT2 CSNK1E CSRNP1 CTNNB1 CTNND1 CTSF CUL3 CWC25 CXCL3 CXCL8 CYLD CYTH1 DCAF16 DCAF5 DCP1A DDAH2 DDIT3 DDIT4 DDX17 DDX3X DDX3Y DDX5 DDX6 DENND11 DENND4A DENND5A DHX36 DICER1 DIP2A DIPK1A DMTF1 DMXL1 DNAJB11 DNAJB6 DNAJC10 DOCK10 DOCK11 DOCK8 DPYD DRC9 DST DSTYK DUSP1 DYNC1H1 DYNLT5 DYRK1A EEF1A1 EEF2 EGR1 EIF1 EIF1B EIF2A EIF2S3 EIF3E EIF3H EIF4A2 EIF4B EIF5 ELF1 ELF2 ELL2 ELMO1 EMP1 EP300 EPC1 EPS15 EPSTI1 ERAP2 ERBIN ERCC5 EREG ERG ERICH1 ERO1B ESCO1 ESYT2 ETV3 ETV6 EVI2B EZR F11R FAM117A FAM120AOS FAM13B FAM169A FAM177A1 FAM193B FAM219B FAM228B FAM53C FAM8A1 FBRS FBXL3 FBXO11 FBXO3 FBXO34 FBXW4 FCHSD2 FHIP2A FLNB FLT3 FMNL1 FNBP1 FNBP4 FNIP1 FOS FOSB FOSL2 FOXN3 FOXO1 FOXO3 FOXP1 FRYL FUBP1 FXR1 GAB2 GABARAPL1 GADD45B GATAD1 GBP2 GBP4 GCC2 GCNT2 GFOD1 GIMAP2 GLG1 GLIPR1 GNA15 GNAS GNB1 GOLGA8A GOLGA8B GOLGB1 GOLPH3 GPATCH8 GPBP1 GPCPD1 GRK2 GSE1 GZF1 H1-0 H1-10 H1-2 H1-3 H1-4 H2AC20 H2AC25 H2AC6 H2AC8 H2BC11 H2BC21 H2BC5 H3-3B H3C10 HAPSTR1 HBP1 HDAC5 HDAC7 HDGFL3 HEBP2 HECA HECTD1 HECTD4 HELZ HERC1 HERPUD1 HES1 HES4 HIF1A HIPK1 HIVEP1 HLA-DOA HLA-E HNRNPA1 HNRNPH1 HNRNPL HNRNPU HPS4 HSD17B11 HSP90B1 HSPA5 ID1 ID2 ID3 IDS IER2 IER5 IFFO2 IFRD1 IGBP1 IGF2BP2 IGSF10 IL6ST ING3 INO80B INO80D INPP5D IP6K2 IQGAP1 IQGAP2 IRAK3 IRF1 IRF2BP2 IRF2BPL IRGQ IRS2 IST1 ITGA5 ITGA9 ITPR1 ITPRID2 ITSN2 JAK3 JARID2 JMJD1C JMY JOSD1 JUN JUNB JUND JUP KANSL1 KAT6A KAT6B KAT7 KBTBD2 KDM1A KDM2A KDM3A KDM3B KDM5A KDM5B KDM6A KDM6B KHNYN KIF13A KIZ KLC1 KLF10 KLF13 KLF2 KLF3 KLF4 KLF6 KLF7 KLF9 KLHL24 KMT2A KMT2C KMT2E KMT5B KPNA4 KPNA5 LAIR1 LAPTM4A LAPTM5 LATS2 LDLR LENG8 LGALS8 LMBR1L LMNA LMO2 LONP2 LONRF1 LPIN1 LRBA LRRC70 LRRC75A LRRC8A LRRFIP1 LTBP3 LUC7L3 LUZP1 LYN LYSMD3 MACF1 MAFF MAFG MAFK MALT1 MAN1A1 MAN2A2 MAP1LC3B MAP3K3 MAP3K8 MAP4K5 MAP7D1 MAPK8IP3 MAPKAPK2 MARF1 MARK3 MATR3 MBNL1 MBOAT7 MBTD1 MCL1 MCM3AP MCTP2 MDM4 MECOM MED12L MED13 MED13L MED17 MEF2D MEGF6 MEIS1 MEX3C MICAL1 MIDEAS MIDN MIER1 MIMS2 MIS18BP1 MKNK2 MLF1 MLLT10 MLLT6 MLXIP MNMIP1 MORC3 MPHOSPH9 MPRIP MSI2 MSL2 MSRB3 MT-ND6 MTMR10 MTMR6 MTRF1L MTURN MXD1 MXD4 MYADM MYB MYCT1 MYEF2 MYH9 MYO15B MYO18A MYO5C MYO9B MYSM1 N4BP2 N4BP2L1 N4BP2L2 NAMPT NBEAL1 NBPF10 NBPF11 NCOA1 NCOA7 NCOR2 NECTIN2 NEK3 NEMF NFAT5 NFATC1 NFE2L2 NFKB1 NFKB2 NFKBIA NFKBID NFKBIE NFKBIZ NHSL2 NIPBL NKAIN2 NKIRAS1 NKTR NLRP1 NOP53 NOTCH1 NPHP3 NPR3 NR1D2 NR3C1 NR4A1 NR4A2 NR4A3 NRIP1 NSD1 NSD3 NT5C2 NUB1 NUFIP2 NUMA1 OBSCN ODR4 OFD1 OGA OGT OPTN OSER1 P2RX1 PABPC1 PABPN1 PACS1 PAIP2 PAN3 PARP6 PAWR PBXIP1 PCBP2 PCDH9 PCF11 PCM1 PCMTD1 PCNT PCNX1 PDCD4 PDE4B PDZD2 PDZD8 PECAM1 PELI1 PER1 PER2 PGM2L1 PHACTR1 PHACTR4 PHF1 PHF21A PHF3 PHIP PI4KA PICALM PIK3C2A PIK3IP1 PIK3R1 PIM3 PJA2 PLA2G6 PLAAT4 PLCB1 PLCB4 PLCL2 PLEKHA5 PLEKHM1 PLK3 PLXDC2 PMAIP1 PNISR PNN PNPLA2 PNPLA8 PNRC1 PNRC2 POGZ POM121 PPM1A PPP1CB PPP1R12A PPP1R15A PPP1R15B PPP1R16B PPP1R2 PPP1R35 PPP2R5A PPP4R1 PPP4R3A PPP6R3 PPTC7 PRAM1 PRDM2 PRKCB PRKD3 PRP4K PRPF38B PRPF6 PRRC2B PRRC2C PRSS57 PRXL2C PSME4 PTAR1 PTBP2 PTEN PTGS2 PTMS PTPN1 PTPRC PUM1 PURB RAB11FIP1 RAB21 RAB37 RABGAP1 RACK1 RALGDS RANBP2 RANBP9 RAPGEF2 RASGRP2 RASSF1 RB1CC1 RBBP6 RBM23 RBM25 RBM26 RBM33 RBM38 RBM39 RBM5 RBM6 RBMX RBMXL1 RC3H1 RCOR3 RCSD1 RDX REL RELA RELB RELL1 RERE REV1 RFX5 RGCC RGS1 RHOB RHOQ RIC3 RICTOR RIMKLB RIOK3 RIPK2 RIPOR2 RIPOR3 RLF RLIM RNASET2 RNF10 RNF103 RNF11 RNF149 RNF169 RNF19A RNF213 RNF38 RNMT RNPC3 ROBO4 ROCK1 RPGR RPL10 RPL11 RPL12 RPL13A RPL17 RPL17-C18orf32 RPL22 RPL23 RPL24 RPL26 RPL27A RPL28 RPL30 RPL31 RPL34 RPL35A RPL36 RPL36A RPL36A-HNRNPH2 RPL37 RPL37A RPL38 RPL39 RPL5 RPL7A RPL9 RPLP2 RPS10-NUDT3 RPS11 RPS12 RPS15A RPS18 RPS2 RPS20 RPS21 RPS23 RPS24 RPS25 RPS27 RPS29 RPS3A RPS4X RPS8 RSL24D1 RSRC2 RSRP1 RUNX1 RUNX3 RYBP SAFB2 SAMD8 SARAF SART1 SAT1 SATB1 SBDS SCAF11 SCAF8 SCAPER SCN9A SDCCAG8 SDE2 SEC14L1 SEC31A SECISBP2 SECISBP2L SELENOK SELL SENP5 SENP6 SENP7 SEPTIN6 SERINC1 SERPINB1 SERTAD2 SESN1 SESN3 SETBP1 SETD2 SETD5 SETX SF1 SF3B1 SFPQ SH3D19 SH3GLB1 SHANK3 SHOC2 SIK3 SIN3A SIRT1 SKI SKIC3 SKIL SLC25A36 SLC38A2 SLK SLU7 SMARCA2 SMCHD1 SNRK SNRNP200 SNRNP70 SON SORL1 SOS2 SOX4 SPAG9 SPDYA SPEN SPINK2 SPOPL SPTAN1 SPTBN1 SQSTM1 SREK1 SRGN SRRM2 SRSF11 SRSF5 SRSF6 ST3GAL1 STARD9 STAT3 STK17A STK17B STK33 STX16 STX3 SUCO SULT1C4 SUN2 SVIL SYAP1 SYF2 SYNE1 TAB2 TACC1 TAF1 TAF1D TAF7 TAMALIN TAOK3 TAPT1 TARBP1 TBC1D15 TCF4 TCP11L2 TDRD3 TEC TERF2IP TES TET2 TFPI TFRC TGOLN2 THEMIS2 TIA1 TIPARP TIPE1 TLE4 TLK2 TMEM167B TMEM91 TMF1 TNFAIP2 TNFAIP3 TNIP1 TNKS2 TNRC18 TNRC6B TOP2B TOPORS TOX4 TP53BP1 TP53BP2 TP53INP1 TPM2 TPM4 TPP2 TPT1 TRA2A TRA2B TRABD2A TRAF4 TRAF5 TRIM24 TRIM38 TRIM56 TRIM8 TSC22D1 TSC22D2 TSC22D3 TSPYL2 TTC14 TUG1 TUT4 TUT7 UBA6 UBALD2 UBC UBE2B UBE2H UBE2J1 UBR2 UBR5 UBXN4 UBXN7 UHRF2 ULK1 UPF2 UQCC6 UQCRB USF3 USP12 USP15 USP16 USP22 USP24 USP33 USP36 USP42 USP47 USP53 USP6NL USP7 USP9Y UTRN UTY VAMP2 VAV3 VEZF1 VEZT VIM VPS13B VPS13C VPS37B VPS53 WAC WASF2 WASHC4 WBP11 WDFY2 WDR26 WDR48 WHAMM WSB1 WTAP XAF1 XRN1 XRRA1 YBX3 YES1 YME1L1 YPEL2 YPEL3 YPEL5 YTHDC1 YWHAZ YY1 YY1AP1 ZBED6 ZBTB10 ZBTB20 ZBTB21 ZBTB8A ZC3H11A ZC3HAV1 ZCCHC2 ZCCHC8 ZEB1 ZFAND1 ZFAND5 ZFC3H1 ZFP36 ZFY ZKSCAN1 ZMAT1 ZMIZ1 ZMYM2 ZMYM6 ZMYND8 ZNF165 ZNF274 ZNF281 ZNF292 ZNF326 ZNF33B ZNF350 ZNF385D ZNF394 ZNF395 ZNF439 ZNF44 ZNF451 ZNF548 ZNF609 ZNF638 ZNF639 ZNF644 ZNF654 ZNF655 ZNF667 ZNF711 ZNF791 ZNFX1 ZRANB1 ZRANB2 ZSCAN18

Column: CTM2-13-e1175-s006.xlsx-TableS9-Table_S9_Up-regulated_genes_of_HSCs_in_CB_naïve_compared_with_mPB_naïve_CS-SRGs
Caption: the top highly expressed marker genes of each population to define cell types (Tables **S1**)  Supporting Information  Click here for additional data file
Genes (506): AAMP ABRACL ACAP1 ACTB ACTL6A ACTR3 ADA ADA2 ADD3 ADGRG1 ADSL AHSA1 AIF1 AKR1A1 AKR1B1 ALDH16A1 ALDH6A1 ALDH9A1 ANAPC13 ANP32B APBB1IP APEX1 AREG ARHGAP30 ARHGDIB ARL6IP5 ARMH1 ARPC3 ARPC5 ATG16L2 ATG3 ATP5F1A ATP5IF1 ATP5MC1 ATP5MC3 ATP5MG ATP5MJ ATP5PF ATP5PO ATP6V0E1 ATP6V1G1 ATXN10 BABAM1 BANF1 BASP1 BCAT1 BIVM BRK1 C11orf98 C12orf57 C1QBP C1QTNF4 CALHM6 CALM2 CAPG CAVIN2 CBX1 CBX2 CCDC141 CCDC50 CCM2 CCT3 CCT5 CCT7 CCT8 CD200 CD34 CD37 CD48 CD52 CD69 CD74 CDC26 CDC42 CDCA7 CDK4 CDK5RAP3 CDKN1B CETN3 CFH CFL1 CHCHD7 CHID1 CHRDL1 CHST12 CHST13 CIAO2A CKAP2 CKLF CKS1B CLDN10 CLDN15 CLNS1A CLTA CMBL CNOT7 CNPY3 COPS6 CORO1A CORO1B COX5A COX5B COX6A1 COX6B1 COX7A2 COX7C CRYBG1 CSF3R CSNK2B CTCF CXCR4 CYBC1 CYTL1 DCAF12 DCAF7 DDX1 DDX23 DGLUCY DMAC1 DNMT3A DPH7 DPY30 DSTN DUSP1 DUT DYNLL1 DYNLRB1 EBNA1BP2 ECH1 ECHDC2 EEF1A1 EEF1B2 EGLN1 EID1 EIF1AX EIF2AK1 EIF2S3 EIF3E EIF3F EIF3L EIF4A3 EPCAM EPHB6 ERG28 ESD EVL EXOC1 EXOSC4 EXOSC8 F2R FABP5 FAM216A FARSA FCGRT FDPS FERMT3 FIS1 FKBP3 FMC1 FNTA FYB1 GALNT7 GAPDH GAPT GCNT1 GCSH GIMAP1 GIMAP4 GIMAP7 GLOD4 GMFG GNAI1 GNG11 GRB2 GRSF1 GSTK1 GSTP1 GTF2I H3-3A H4C3 HDAC1 HDDC2 HEMGN HENMT1 HERC2 HIGD2A HINT2 HLA-DQA1 HLA-DQB1 HLA-DRB5 HMGB1 HMGN2 HMGN3 HMOX2 HNRNPA1 HNRNPAB HNRNPC HNRNPF HNRNPM HOXA5 HP1BP3 HPGD HPGDS HSBP1 HSD17B10 HSPA8 HSPB1 HSPD1 HSPE1 HTATSF1 HYPK ICAM3 IDH2 IDH3B IFI16 IFTAP IGLL1 IK IL16 IL1B IL27RA IMP3 IMPDH2 ISYNA1 ITGA4 ITM2A ITM2C JAML KIT LAIR1 LAMTOR1 LAPTM4B LBHD1 LCP1 LDHA LDLRAD2 LGALS3BP LIMS1 LPCAT4 LSG1 LSM2 LSM4 LSM6 LSP1 LST1 LTA4H LTB LYL1 M6PR MAF1 MAGED2 MARCKS MARCKSL1 MCM2 MCM3 MDH1 MDK MESD MEST METAP2 METTL26 MFNG MGST2 MIF MOGS MPLKIP MRPL16 MRPL18 MRPL22 MRPL51 MRPL52 MRPS12 MRPS18B MRPS28 MRPS33 MT-ATP8 MT-ND3 MTCH1 MYB MYC MYD88 MZB1 NAA38 NASP NAXE NBDY NDUFA1 NDUFA11 NDUFA13 NDUFA9 NDUFB11 NDUFB3 NDUFB6 NDUFS3 NDUFS7 NFE2 NHERF1 NHP2 NIFK NLE1 NLRP2 NME1 NOG NOP16 NPC2 NPM1 NREP NUCLEOLIN OCIAD2 OPN3 OST4 OSTC OSTF1 OXLD1 PA2G4 PAICS PAK1 PARP1 PCMT1 PCYOX1L PDCD6 PDE1A PECAM1 PEDS1-UBE2V1 PET100 PFKL PFN1 PHB1 PHGDH PIH1D1 PIM1 PLAC8 POLD4 POLR1H POLR2F PPIA PPP4C PPWD1 PRAM1 PRDX1 PRDX2 PRDX3 PRMT1 PROM1 PRPF8 PRSS2 PSMA4 PSMA6 PSMB10 PSMB3 PSMB5 PSMB8 PSMC5 PSMD4 PSMF1 PTGR3 PTK2B PTPRCAP PTPRD PXDN PYCARD RAB11A RACK1 RALA RALBP1 RAN RANBP1 RARS1 RBIS RBM28 RBM34 RBPMS RBX1 RCSD1 RGS14 RGS19 RGS2 RNASEH2C ROMO1 RPL10 RPL10A RPL14 RPL17-C18orf32 RPL18A RPL22 RPL23A RPL24 RPL26 RPL27 RPL27A RPL29 RPL3 RPL31 RPL35 RPL36A RPL36A-HNRNPH2 RPL38 RPL41 RPL5 RPL6 RPLP1 RPN2 RPS10 RPS14 RPS15 RPS15A RPS17 RPS19 RPS2 RPS23 RPS24 RPS25 RPS26 RPS28 RPS29 RPS3 RPS5 RPSA RPUSD3 RUVBL2 SELENOF SELENOH SELENOW SELL SERF2 SERPING1 SIRAL2 SLA SLC12A7 SLC25A5 SLC39A3 SMIM24 SNAPIN SNRNP70 SNRPC SNRPD1 SNRPD2 SNRPD3 SNRPE SNRPF SOX4 SPATA20 SPINT2 SPNS3 SRI SRP14 SRP9 SRSF2 SSR2 STAP1 STARD7 STMN1 STOML2 SUCLG2 SUGT1 SUMO2 SYNGR1 SYT1 TBC1D10C TBC1D4 TBCA TIMM17B TIMM8B TIMMDC1 TK2 TKT TM7SF3 TMEM14C TMEM258 TMEM35B TMPO TNFSF13B TOMM6 TOMM7 TPI1 TRPV2 TSPAN3 TTC1 TTN TUBA1B TUBB TUFM TXNDC17 TXNIP UBE2I UBE2L3 UBE2L6 UBE2V1 UBL5 UCKL1 UCP2 UFC1 UQCR10 UROD USP10 USP11 VAMP8 VMA22 VPS4B XRCC5 XRCC6 YIPF3 ZFP36L2 ZNF146 ZNF428 ZNF706
